Paper: PMC3210867
Gene lists read by software from the paper's tables and supplementary files (Rummagene). Names were converted to human gene symbols, whatever the organism studied; row order is not kept.

Column: v1.xml-Table_1-Stated; v1.xml-Appendix_1-Statec
Genes (5): AQP1, BSG, CASP4, FLT3LG, GNE
